Paper: PMC8844686
Gene lists read by software from the paper's tables and supplementary files (Rummagene). Names were converted to human gene symbols, whatever the organism studied; row order is not kept.

Column: main.nxml--Gene
Caption: 18 to 30 nucleotides, and 6 a product length of 90 to 250 nucleotides (**Table 1**)  Primer sequences used for confirmation of gene expression results obtained from RNA sequencingSCDSPARCSERPINB5CA4ELAPOR2OSGIN1KCNMB1SPINT4CYGBGAREM1UBBTUBB3
Genes (12): OSGIN1, TUBB3, SCD, GAREM1, UBB, CA4, KCNMB1, SERPINB5, ELAPOR2, CYGB, SPARC, SPINT4
